Source: Rummagene, which extracts columns of genes from supplementary tables. Genes are given as human symbols even where the study used another organism, and not in the table's order.

Genes (13): RPS13, RPS15, RPS16, RPS17, RPS18, RPS19, RPS21, RPS23, RPS24, RPS25, RPS26, RPS27, RPS28
Column: ac5c05487_si_001.pdf-0-S11

Paper: PMC12824986
